Paper: PMC5833042
Source: Rummagene, which extracts columns of genes from supplementary tables. Genes are given as human symbols even where the study used another organism, and not in the table's order.

Column: 13148_2018_Article_463.nxml--Gene_s
Caption: In transcriptional cluster 3, the 13,3**4**  All significant gene expression correlations associated with the 340 significantly differentially methylated sites in transcriptional cluster 3 placentas (N = 5) compared to transcriptional cluster 1 placentas (N = 19), corrected for fetal sex and gestational age at deliveryWIPF1DNMT3ALGALS3BPDAB2PDZK1IP1CTSBTEAD1ECE1AFF3MICAL2MGST1FOSL2LSP1SNCGLAMC2ZFP36L2PKM
Genes (17): CRIM1, RGS12, GSE1, TMEM132B, RARA, WWTR1, PLEKHH3, KLF6, SYT13, SFXN5, HEYL, SGK1, KLHL38, LAMC2, SMAD6, PCDH18, FHL2

Column: 13148_2018_Article_463.nxml--Gene
Genes (17): ECE1, PDZK1IP1, LGALS3BP, CTSB, AFF3, SNCG, LAMC2, DNMT3A, DAB2, ZFP36L2, MGST1, MICAL2, PKM, TEAD1, WIPF1, FOSL2, LSP1

Column: 13148_2018_463_MOESM6_ESM.xlsx-Corrected-Unnamed_7
Caption: In cluster 3 placentas, 13,348 positions were differentially methylated (9084 hypo- and 42**6**)  Table S4. Significantly differentially methylated sites in transcriptional cluster 3 placentas versus transcriptional cluster 1 placentas. (XLSX 1669 kb)
Genes (252): ADAMTS12, AFF3, LIME1, EPS8L2, KIF13A, MAP7D1, C11orf42, SFT2D3, FAF1, FOXN2, OSM, RNF17, IGIP, ATG16L2, MAPKAPK2, ELSPBP1, GCM1, CDKN3, HMGA2, ZBTB38, SIM1, LAMC2, POU2AF2, SYNJ2, KRTAP21-1, NR5A1, WDR86, MRPS23, ABLIM1, BCL6, TBX3, TRIM27, H4C8, ARID3A, AGAP2, SYT13, THRB, CBX4, RARA, XPNPEP1, ARL8A, STMN4, GPR37L1, PARP11, ZNF101, MEIS2, ELOA, SFXN5, MAD1L1, VNN1, ABHD10, CPD, C1orf198, AMPD2, LSP1, EPHA2, TNFSF8, PTDSS2, TSPYL5, WWP1, HEYL, TGFB2, SLN, TMEM64, CLIC5, CDK14, PYY, PA2G4, STX1A, SBNO2, TGIF1, ZNF598, ERCC3, COL8A2, EIF4E, NR4A3, GRM3, TRIM44, CEP350, LMNB2, C16orf95, KIF25, TMEM132B, SLC8A3, MPHOSPH8, CCND1, HECA, PARD3, HOXA5, AMZ1, CLXN, MICAL2, SHANK2, TNFAIP8, DDX43, TUBB3, ENPP6, LGALS3BP, DNAJB6, PSMC6, S100A5, CAMK2A, ZC3H12A, EPC2, GRK2, ECE1, NCOR2, SERINC5, PLEKHH3, TRAF5, DENND2B, FFAR2, VMA22, PARVA, AFF4, NR2F6, DAAM2, TMEM170B, MGST1, YPEL2, OSCP1, DNMT3A, SNCG, LCTL, WIPF1, GAB2, SMAD6, VPS8, PHLDA3, BIN1, SORBS2, PDE7B, CWC22, CMYA5, ABCC4, COL4A1, TRPM1, DGLUCY, ARID5B, ZMIZ1, CYP26B1, RGS12, ZNF217, TGFBR1, FLRT2, MFSD6L, KIRREL1, ECHDC1, TTC21B, ST8SIA6, MPG, FCHO1, FGD6, NKIRAS2, HOXA4, DSCAML1, CDH12, UNC5D, C11orf91, DAB2, NDRG1, GRM2, GAK, VWA1, PRELID2, TRIP12, SLC44A3, ARRB2, SYTL2, GNPNAT1, MCL1, ZBTB7B, PDE1B, GSE1, FHL2, MTMR6, SLC25A20, DUSP4, CIAO2B, GATAD2A, KLF5, HOXB6, KLHL38, MAST1, CBX8, FOSL2, TRIB1, CASP4, PDK1, PRSS36, GRK6, KCTD7, BCL2L14, GAB1, NPTX1, PCDH18, HES1, KLF6, ADAR, RFFL, KRT8, CCDC9, TACR3, CRIM1, ZFP36L2, TET3, GALNT14, WWTR1, LIN54, BTNL2, CPA2, CLP1, GAA, STK24, ATP11B, RHBDF2, IRX1, IMMP2L, MAFG, PDZK1IP1, TEAD1, LHPP, EIF4H, RECQL5, APC2, RAD52, MPZL1, PRKACA, CORO2B, THOP1, ZNF319, FOXD2, FCRL6, TLR9, NR2F2, KNL1, ARRDC1, SKAP1, FOSB, SLC44A2, DEF6, SGK1, ACTG1, ARL8B, AGA, OTOL1, ANXA2, ANKRD46, SEMA4B, TXNDC11, GLRX, CTSB

Column: 13148_2018_463_MOESM10_ESM.xlsx-Supplementary_Table_7-Unnamed_1
Caption: a strong linear relationship to gene expression only 2% of the time (Additional file **10**)  Table S7. Significant gene expression correlations associated with the significantly differentially methylated sites in transcriptional cluster 3 placentas versus transcriptional cluster 1 placentas. (XLSX 63 kb)
Genes (124): LIMA1, ACTB, HMGN4, COL21A1, TMEM106C, PDZK1IP1, RHOU, FNDC3A, TRIM40, NOG, MYCN, KYAT3, XYLB, PARD3B, HPSE2, CST6, SLC25A35, TWIST1, EXOC2, TRIM14, AKAP10, RPS6KA1, TMEM54, PCBP3, SQOR, LRRC42, NEK6, WIPF1, SECTM1, SLC19A3, DPYD, RASAL2, APOL6, MICAL2, CTSB, SLA, SLC11A2, PTGS1, BIN2, S100A4, CYB5R2, ENO1, ARHGAP31, EBF3, KCNAB2, TEAD1, SEMA6A, EXTL3, TMSB10, MAP3K5, PTK2B, EPSTI1, CD52, SIL1, AHNAK2, TMEM138, PRKCE, FYN, MUC15, ARHGAP26, MX2, HK2, PRDM1, SPIRE2, CCL5, MGST1, FTH1, ZDHHC1, SVEP1, LACTB2, KLF7, IL6R, TADA2B, S100A14, DAB2, GABRB3, DLG5, ZNF329, CRHBP, ITGB3, FAM78A, TWF2, CLC, ACTN1, RIPOR1, SPINT2, SIK3, CNDP2, TOR1AIP2, ZNF655, CCR1, NNAT, TMEM45A, IGFBP2, ATP1A2, POU6F2, SLC43A3, PHF11, SMAD3, SASH1, SLC13A4, TMEM178A, CMTM7, RALGAPA2, BORCS7, NHSL1, GALNT2, SOD3, SDF2L1, DNMT3A, LGALS3BP, PDIA5, AUH, CATSPERB, ASCL2, LY6E, HAND2, ECE1, ACSL5, MYLK, LAMC2, HS6ST1, AFF3, ISG15

Column: 13148_2018_463_MOESM13_ESM.xlsx-Supplementary_Table_9-Unnamed_5
Caption: integrated epigenetic and transcriptional scores, and their module inclusions, are shown in Additional file **13**  Table S9. Genes with significant integrated gene expression and methylation scores by SMITE analysis in transcriptional clusters 2 and 3. (XLSX 86 kb)
Genes (681): ZBTB18, CCL5, SLC39A7, RELL2, GRK5, CTSS, BCL6, SHC2, TMPRSS13, CDK2, DNAH17, ZNF341, PKM, MTSS1, TMEM138, LCP2, CSF2RB, KIAA0040, ZNF217, THBS3, CMTM7, RBM47, NLN, COMMD1, LAMB2, SH2D5, RALGAPA2, NKG7, GRIP1, PLXDC2, CALHM4, SPI1, MTMR10, PLBD1, CD37, IL36RN, WEE1, ALDH1A2, FBP1, NXF1, FERMT3, MAPK4, ICAM3, ETV5, CD84, PCDH8, ZNF610, PAPSS1, TMEM140, GZMB, COL21A1, SLC26A2, NOTUM, PHF11, PLOD1, CFD, RPS6KA1, SH3PXD2A, C1S, SLAMF6, ANKRD11, SLC49A3, PTPRCAP, ZNF431, HLA-G, EPSTI1, CD74, IFI44L, POMGNT1, HTRA1, CCL18, LAYN, GSTA4, ABI3BP, LY6E, AKR1E2, SKIL, CAP2, NUP58, NPEPPS, CD38, TCHH, STAT5B, CLMP, SEMA5A, LINGO1, BRD3OS, SPOCK1, CCDC85A, SYT8, LPIN2, IDO1, GUCY1B1, CA12, SV2B, MRPS7, CCR7, RAE1, KCNJ2, ADCY3, CD52, TCAF1, REC8, NPC1, SERTAD3, LILRB1, CCDC80, AFF1, UBXN2A, COL17A1, TIMP3, KIAA1549, NDRG3, STAT6, SLC35B3, KLHL6, B3GALT4, PRKCZ, B4GALT1, ACACA, ZNF577, SOX5, RARRES1, IRF8, PTPRC, HCK, BORCS5, PKN1, TNFRSF19, DAPP1, BCAM, TOB1, IFI44, KIRREL3, PNMT, CHI3L1, FN1, NR2F6, RAB8B, ABRACL, CORO1A, PGCKA1, NKD1, RNF122, SPIRE2, ARHGAP26, ACO2, TFCP2L1, PRF1, TMCO4, PTPN6, LTB4R2, SHC1, SRMS, TNPO1, ADPRH, LGALS3, TM4SF1, CTSZ, KLHL42, NHSL1, HAVCR2, MYLK2, MEGF9, ERVFRD-1, PTGER4, CAPG, ITGAX, ERP27, FBXO38, LSP1, NCMAP, WDFY4, VOPP1, LGALS1, HLA-DQA2, TAS1R3, GNPTAB, MTMR7, CYRIA, TRPV6, SLC16A4, SH3PXD2B, GLRX, SFXN2, KCNQ1, MAP4K3, TNFAIP2, CCNG2, HLA-DQB2, STT3B, HLA-DPA1, TRPS1, DEF6, C1GALT1, MCCC1, DKK1, SLAMF8, KRT33A, CTDSPL, PHYHIPL, FOXI1, SH3BGRL2, SBK2, PI4KB, PSMB9, AFAP1, SLC23A2, ITPRIP, RAB32, DGKG, FURIN, ITGAM, KIAA0930, FBXL15, NSMAF, ZC3H12A, AOC3, MAMDC2, RPS27L, ADAMDEC1, ATP10D, CPXM1, HIVEP3, ADAP1, MARVELD2, DOCK1, SLCO3A1, PILRA, IGFBP1, STYXL1, LPCAT2, ABCC2, ABHD17C, KANSL2, RAPH1, CLP1, MCM9, SERPING1, IKZF3, F13A1, PTPN11, PDIA5, FAM131A, MEDAG, IFIT3, SCN7A, CLEC2D, TRAM2, LDAF1, SOD3, UGDH, SLC12A7, YIF1A, HLA-E, FHL2, ZNF655, EMP3, NCOA2, UBA2, GBA2, COL9A1, CATSPERB, AHNAK2, BCAT1, ST8SIA4, SMCO4, FBXW7, SLC19A3, DOCK9, CD82, TLE6, LAMC2, SIAH2, TRIM22, HMOX1, ART4, F10, REN, UBL3, VAV2, MFAP4, LYZ, ELMO1, ABHD2, GLDN, TAP2, GRIN1, SNCAIP, SLC4A4, FGR, LDHA, CFH, ALDH2, UNC93B1, CDH4, MLLT11, DAB2, PVR, CLEC1A, CXCR6, PARP14, SMIM14, INHA, MTHFD2, NUPR1, ASB2, ELMOD3, ARHGDIB, CHTOP, LCN2, RORB, SERPINE1, MYO7A, GABARAPL1, HIBADH, SDC4, BLTP2, GRTP1, LRRC42, ADA2, HSD17B2, FRZB, PBX3, B2M, GBP1, TMEM40, SCPEP1, ZNF678, VSNL1, AGAP1, KL, SRP68, PAPOLA, PDE1B, PEX19, TNFSF8, RNF145, GSTA3, SCIN, ACP5, BIN2, LAT, RANBP17, PSMC6, ACSL5, TRAPPC9, PLEK, FGF2, OAS2, REEP6, SEMA3C, KCNMB4, HSD17B1, COL5A1, CD86, RNF24, CP, MUCL3, PPP1R13B, LAMB3, SLC45A4, RCAN1, LGR4, TIPARP, A1BG, HLA-DRA, CHI3L2, LY86, CACNA2D4, SLC13A4, IL10RA, PCTP, MC1R, SLC1A5, RASSF5, ZDHHC1, WHR1, LAPTM5, POU2F1, RASAL2, FPR3, FCN1, SLC25A30, ST3GAL4, AGO2, SLC2A10, RAB36, MACC1, ENO2, FCER1G, FBN2, SYTL3, INTS6, IGSF5, GPR65, WDR41, MITF, GLCE, DCN, CASP4, COTL1, SH3RF3, AHCYL2, ABCB8, PPP1R14A, RBP1, SLC16A12, LUM, APH1B, CSRNP1, RYBP, GPRIN3, S100A4, MBP, ITGB3, B3GNT5, SCIMP, SNX30, CHRM5, AGAP2, BTNL2, HLA-DMB, PRKCE, COLEC11, ADHFE1, NCKAP1L, FTH1, XCR1, PDE5A, EHBP1, MYO9A, CD22, MED12L, MAPK8, C3, NFE2, TCEA3, TGFBI, SECTM1, TRIM14, CNPY3, AMOTL1, SET, SHTN1, SEPHS1, NUAK1, SGCE, SLC11A2, SOX6, EBF1, NIN, IRF9, EIF2AK2, ASCL2, PRDM1, PFDN2, ZFR, AOAH, PRG3, LRMDA, SH3TC2, SVEP1, TAP1, PFN3, PSMC4, FHDC1, PLD1, KCNAB2, LIMK2, MUC15, SERPINA3, CCR1, LPXN, CLU, CISH, CBLN3, DLGAP2, SLC43A3, ADI1, WDR37, ACVR2B, STC1, IGFBP7, OSR2, TRIM40, DOCK5, FAM78A, GLIPR1, PLAAT4, C12orf75, LGMN, TNFSF13B, CLEC3B, TPK1, DEPTOR, TMEM45A, FNDC3A, CTSH, ABL2, MARCHF5, EMILIN2, CACNA2D3, ABTB2, FOS, LIPA, FYTTD1, ST3GAL1, C12orf43, KCNJ15, PSG9, SCARA5, MTDH, PEG10, CA3, WIPF1, ZFAND2B, IGFBP2, GLRX5, CCDC50, DXO, LTBP1, BTN3A1, RBMS1, TCL1B, PTK2B, MAN1A2, INF2, LGALS9B, C1R, MTMR11, CTSK, MSRB2, CRHBP, CLPB, POLR3H, HSPB6, KLF7, KCTD21, NEK6, FDX1, SERPINA4, WNT2, VWCE, ZNF718, MAP4K5, DAB1, GNE, VAMP8, MISP, TBC1D10A, PDZK1IP1, PLEKHA7, GALM, PDCD1LG2, DNPH1, TMEM245, EDEM1, ARL4C, GPR146, VIT, MGST1, AGTRAP, GNLY, APOL6, ZNF366, DOK2, ORMDL3, ELFN1, ITGBL1, SAMD9L, OTULINL, QPCT, MSANTD4, MAPK3, SPATA13, CUL7, GATA2, TAPT1, ATP1A2, MARVELD1, VSIR, EVI2B, SEMA3B, SLC11A1, STRA6, ADRA2C, RAB15, ARHGAP25, PCBP3, RNF141, PRRG4, FGL2, SFN, LAMP3, C1orf162, ATOSA, COLGALT1, PTGS1, BABAM2, ATP5MC2, MSRB3, ZFP36L2, ARIH2, TNFSF10, TAGAP, WFDC5, DNMT3A, SAMD9, CST6, PIP5K1A, LIMA1, DYRK2, CXCL12, TNF, PANX1, GCH1, EIF2B2, SNX27, FSTL3, APOE, OSGIN2, HLA-DMA, OPN3, MMP2, TMEM91, MPLKIP, ENPEP, ITGAL, BMP4, OAS3, TNFAIP1, SMOX, STAT1, KCTD1, HLA-DOA, SEL1L3, SFXN1, SFRP1, BST2, IFNLR1, DUSP4, MOCS1, MYO7B, IL1R2, PAEP, SLC25A19, CEP41, MTX2, AP2A2, SLA, BATF2, HLA-F, TRRAP, CD53, C15orf62, VASP, CYTH3, KCNG2, SORD, ARHGAP17, ZNF438, VAT1, CXCL10, MME, ACTR3, MYO1G, SLC25A35, MX2, SPN, PRUNE2, TMEM168, PPP2R3A, PPP1R1C, RASGRF2, TOR1AIP2, TMEM41B, AQP9, SERPINA1, SDC1, LTK

Column: 13148_2018_463_MOESM9_ESM.xlsx-Uncorrected-Unnamed_1
Caption: genes revealed only 5% with a strong linear relationship (FDR < 0.05; Additional file **9**)  Table S6. Significant gene expression correlations associated with the significantly differentially methylated sites in transcriptional cluster 2 placentas versus transcriptional cluster 1 placentas. (XLSX 259 kb)
Genes (990): ADGRL2, ZFP36L1, SPATS2L, TM2D3, SLC38A3, NIN, CCDC9B, HLA-DPA1, OLFML2B, PKP2, PLA2G2F, TRPC6, TMEM107, CXXC1, AFG3L2, ELMO1, GABRB3, SLC27A4, PIP5KL1, SEMA3G, KLHL42, IGSF6, CAMK2D, SNX29, COX6C, RIN2, TRPV6, CCSER1, XYLB, PROM1, PDP2, DNASE2, FANCE, MRPS27, PLIN2, PKD1L2, DVL1, PLAC8, HEXA, HMGN4, MARCKS, UST, PDPK1, SLC16A3, ZNF555, COL5A2, GDPD3, NNT, RFK, FOXO1, RANBP3L, VN1R1, WDR86, CD163L1, MIB2, FHIP2A, ZSWIM4, SLC23A2, PAX8, TRIM71, LAIR2, ABCC5, EGLN3, IGSF8, ERRFI1, POLR2L, IRAG2, CPLANE1, GALNT2, JUP, CALHM3, ASCL2, ARAP2, KLF3, ETNK2, THAP12, DOCK1, FAM111A, PLPP3, ZIK1, SNX18, NFU1, PAM, SCARB1, ABAT, NDST1, P4HA1, GFOD2, RPL37A, GPR65, DUSP4, NCF4, BMP5, INHBA, FSTL3, FBN2, FILIP1, PRKCB, PLCE1, TIMMDC1, DDR2, ZSWIM6, FXYD3, HSD17B1, SOX13, MED12L, MILR1, FN3K, ZNF213, CHD3, KIAA1217, SLC22A3, FBXO8, DIP2C, CPOX, SORBS2, ACOXL, ZSCAN18, GRHL1, PPP1R3B, KCTD3, PTPN13, NUMBL, NFKBIA, GLRX3, CST6, ZFP28, CEP170B, DIO2, RNLS, MTSS2, OLA1, INSIG1, DTNB, FLT1, TKT, TIGD3, PKDCC, ENO1, MYOF, MMP14, SDC3, BTG2, DDIT4L, FAM110D, RBM38, AMPD3, LCP1, UACA, PLEKHM3, CYSTM1, CDYL2, ZNF329, AKAP13, RAB11FIP2, LDLR, TLR1, GSTA4, ABCA7, MANBA, SMIM20, SNX22, CIMAP3, GRHL3, ZNF512, PPL, GRTP1, PLEKHA2, AKR1A1, MTRR, SMOC2, FGF10, AKR1B1, STC2, CCDC24, ALCAM, IFIT1B, ATG7, FGD6, SIGLEC6, OAF, FBXO38, LGALS3BP, ACTG2, CPT1C, FYB1, ZNF639, FILIP1L, LACC1, FRMD4B, AGPAT2, GTPBP3, NAA60, CFAP44, TGM1, PNPLA2, RIMKLA, FAM13A, ATXN10, PTPRU, CXCR4, RCSD1, ECHDC3, SFXN4, GPX3, RIMOC1, CFB, SYT8, MAML2, EXOC2, BRD7, MLN, CAMTA1, SREBF1, ORMDL3, FURIN, SLC6A2, C9orf72, DUS2, PHLDA3, EPHA1, IRF9, TBC1D5, ARFGAP3, NANS, LAMA2, CLDN11, NOCT, NCMAP, SLC75A1, LGI2, PRNP, LAMC1, ISG15, SNX2, FAM20B, ALPK3, DMXL2, RAB15, ERLIN1, TRAK1, LRRC8A, CCR1, PEBP1, POSTN, HMGN2, PKM, TMEM184A, RCOR2, PREP, MACC1, NOG, L2HGDH, ESYT2, TLE6, CNDP2, ASPH, CASP3, ALDH4A1, HR, H2BC12, RAB27A, FOXJ3, TACC1, GOLIM4, CD53, CDKN2AIP, CLDN9, FGF12, ERGIC1, TNFSF8, PDK2, KIT, JUNB, LY6G6C, CAMSAP1, SDSL, OSMR, WNT3, EPS8L2, CLDN16, LRRC61, S100PBP, CLDN19, SYNPO2, NTRK2, ZSCAN26, MEGF6, TMEM82, LAMB4, LTBP1, RPF2, CD44, CACNA2D3, DNM2, COX4I2, CD200R1, ZNF559, CELF2, MRPS30, GPCPD1, CCNG2, PCBD1, HEXB, SH2D3A, TIPE1, SYDE1, SPATA20, PPHLN1, ARMH4, DLX6, EFHD1, TRAF3, SNX9, ABCC3, PALLD, DNAJB1, ITGA5, CYP19A1, CDC42EP1, SH3TC1, ACTN1, CHST12, MAD1L1, HPCAL1, BMI1, MAST4, ZNF175, HMG20A, CPA1, ACACA, ARHGAP18, TC2N, GAPDH, GYG1, NDRG1, CSGALNACT1, CYP26C1, IRF2BPL, MTOR, PRDM2, UNC80, KIF1B, LARP1, SCARA3, KEL, HTRA1, ISL1, VTCN1, FER1L5, PIK3R1, RGS10, TPM4, ZNF582, KRCC1, PWWP2B, ARHGAP12, NOX5, ADCY1, PSMA5, NECTIN4, GUCY1A1, SYN3, SELPLG, SHANK2, TMEM91, DNAJC6, CUX1, PARP6, CRYBB1, GPT2, RAB3IL1, ERMP1, MGAT3, WDR6, POLR1A, NLRP10, PDE5A, RNASEH2C, INF2, MORN3, CSNK1E, PROCR, PLA2R1, RNF216, ITPRID2, VMA22, VIT, IGFBP6, QPRT, PBX1, EPS8L1, PLEKHA1, TMTC1, RNF222, FAM114A1, MNDA, CPQ, ANKRD39, HK2, MOB3C, YPEL4, SLC2A9, FIG4, ADRA2C, EFHC1, GPT, WDFY3, DLX5, MPRIP, TCAF1, SLC38A6, ANKRD11, STX6, TMEM178A, ANXA4, ARHGEF4, KLF5, KATNIP, HOXB2, LY6D, COL17A1, S100A6, FBN1, WAPL, TBC1D22A, C5orf63, CPED1, HSPA2, MIDN, TMC6, GJA5, TENT4B, FLOT1, UQCC1, CERS6, EIF5A2, MYL12A, NAALADL2, SMIM19, NNAT, TRIP10, IQCE, ARB2A, IFNLR1, TRIM40, RDH13, ATP8B4, ADCY7, CLTC, NPC1, STAT5A, GPR17, STC1, BCAT2, SFN, SUN2, LHFPL2, AFF3, CCDC57, DQX1, SLC9A9, RCC1, TCF12, CGN, LONRF2, SOX6, ADAMTSL5, AHCYL2, CRIP2, SBF2, TENT4A, HEXD, CDK14, PLEKHA6, DAAM2, EXOSC2, HSPA1L, PIK3CG, LINGO3, WNT4, HPSE2, CA10, CLIC1, GMEB2, MSRA, ABCA1, LEP, TOLLIP, SLC9D1, SPHK2, NAA11, N4BP2L1, CPT2, FRRS1L, SPX, ADAMTS3, CATSPERB, PLPP2, MB21D2, RNF152, ACSF2, INHA, SRSF5, USP1, CD63, CRACD, MMP19, ANKRD13B, TANC2, H3-4, AP2A2, SLC25A29, NEDD9, GSE1, CEBPB, HK1, SAMD5, MYLK, GPR137B, RRAS, AIF1L, LY96, ARHGAP42, HLF, EIF4G2, GALE, NLGN1, EXT1, NRN1, XPR1, RAP1GAP2, VWCE, UBASH3B, SH2B2, RAB6B, GLRX, CCR7, MUC16, PRX, TET3, CXCR6, PDGFC, KIAA0513, FLNB, SEMA4B, C12orf75, GPR157, FRMD8, SASH1, MARVELD1, NPEPPS, BTBD7, RIPOR2, PARK7, MCTP1, DKK3, MGAT5, SLC35F2, ABCD3, PSMA1, GFPT2, TULP4, NCOR2, MSL1, ICAM3, MYO7B, APOD, CYB5R2, SCFD2, ERICH1, CAMSAP3, PREB, UBE2Q2, WDR3, GLDN, KLHL26, PPP1R35, BCAS4, PLAAT3, GLIS3, KRTAP1-5, MED13L, RFLNB, QDPR, TGFB1, PACSIN3, SLC25A20, SH3TC2, INPP5B, TREM1, CXXC5, HDHD2, EPS8L3, MS4A4A, USP13, FRZB, RASSF7, MAD2L2, SGPP1, HELZ2, SLC26A2, ZFR2, SOX5, POU6F2, RNASE1, HECW2, PTK2B, IRF2BP2, EPS15, PMEL, LYPD3, GALNT18, DPEP2, CCL5, SLC11A2, SLC7A4, RASL11B, EIF4H, SLCO2B1, LRIG3, PHYHIP, NEB, CD302, GREM2, FRMD4A, SLC2A3, WNT5A, JPH2, EPHB6, FBXW11, S100A14, WBP1L, RNF213, MDFI, ANGPT2, PNP, NCF2, FNDC3A, CABLES1, CD28, TSPAN3, RWDD2A, ASAP2, GALK1, IQGAP2, SH3BP2, CTSC, TBXAS1, SETD1B, CREB1, QPCT, ZBTB12, STK17B, PROM2, LIFR, LYSMD1, GSR, LEO1, HDAC9, MAP3K7CL, PDGFD, RAB32, SET, OAS3, SERPINE1, HEBP1, GUCA2A, SLC40A1, PLEC, MYO1B, UBB, SLX4, GPIHBP1, ITGB3, MAP3K5, MS4A15, NDUFS2, CYP2J2, CSF2RB, CDCA4, DPYD, XKR7, SH2D7, VAC14, DAB2IP, ING5, BHLHE40, ZFYVE9, STT3B, CRH, SEC11C, DGKI, TNPO1, RFX5, KMT2E, SLC17A5, RASSF8, FKBP2, PTGFRN, PPIH, EMP3, APPBP2, LAMA4, CD84, DNALI1, CTSZ, AFAP1, HIGD1B, SEMA3C, SNX27, RPRD1A, DYNC2I1, C1orf21, MYBL1, TAPBP, C8orf58, THAP5, MME, CYB561, POLD3, SLCO4A1, EZR, ADGRL3, UBE2E2, LETM2, NAV1, ABCC2, MEF2C, CHRNB2, SCD, PPP1R12C, TFEC, PCDH18, GABRR1, BTD, PODXL, MAP3K9, PDE7B, BIN2, ADAM12, ARHGAP45, LMOD1, DHX57, GNA15, ELAPOR2, AIF1, PAG1, VASN, CLIC3, TUSC3, LDHA, PPP2R2D, SEMA4C, MACIR, BNC2, AGPAT3, MYO1F, TNIP2, PTN, LRRC32, ATP11A, GNA14, IMPDH1, SPRED1, LIMD1, CEACAM19, FOSL2, TK2, TRPS1, EVX1, PLEKHH2, PHLDB3, GPX7, EMC3, NSMAF, TECR, INMT, NOX4, SLC28A1, LYPD6, SCRN1, PRKCE, SPAG4, PSMC6, NQO1, CYP11A1, PLXNC1, MYLK2, MAPK8, DHX8, OR51B2, FAM43A, RAB25, IPMK, SFXN5, SERPINB9, EPHB3, ARL4C, SLC2A12, CD8A, OTOP3, IGFBP4, PHGDH, CTDP1, SLC2A1, RAC1, ANKRD37, ZG16B, LOX, HEY1, COL21A1, VDR, PSEN2, PTPRC, APIP, PPP1R1C, TRIM14, TNR, ZMYM2, TM9SF2, WFS1, KRT19, AKIP1, MPEG1, CLDN1, P4HA2, ACKR2, ALOX5AP, PDLIM4, OC90, TRIM24, TPK1, ATP1A1, PAPPA2, F11R, ZP3, NMNAT2, TYW3, MTSS1, EFR3A, MOB3A, WRNIP1, NOTCH2, ZBTB44, NEURL1, TGFBR2, GPHN, PFDN6, SEL1L3, RASGRP2, GATA3, TEKT2, CXCR1, SLC39A10, PRKG1, SH3PXD2A, FAR2, DCXR, TWIST1, AOAH, INAVA, AMOTL2, CCDC149, SAE1, TMEM45A, TLCD5, NEDD4L, RGS6, HOXA10, THNSL2, STON2, ARID3A, PLAAT4, ALKBH5, TENM4, HMOX1, PFDN5, PRDM8, MFAP5, HTRA4, KCNE1, FAM110A, SLC35A3, MAN1C1, BCL6, OLAH, PIM3, PPIL2, TMEM64, SLC45A4, VSNL1, FXN, SPRY2, C11orf68, MUC15, RNF130, PRKCH, CX3CR1, SYT17, ASB2, KCNJ5, ZNF488, DPP8, DNAH11, ZNF395, HPGDS, NEK6, AHRR, ZBTB20, DCTD, YAE1, NMUR1, CTRC, TIMP3, MYL9, ENPP1, TSC22D1, CTSF, COTL1, ZNF446, ATP6V0E1, FCRLB, KIF17, GBA1, MAPK8IP3, ZBTB4, VSIR, CAPS, FAM124B, METAP1, STX1A, P2RY2, MEIS1, DNMT3A, MRPL38, PIEZO1, IRF2, KIAA1549, FMN1, RELT, AHNAK, MAF, RHOU, RELL1, MALL, VWA1, DGKZ, PRDX6, HECTD2, ATF7IP2, RAB43, IFRD1, LIAT1, NIPSNAP1, CCDC88B, SELENOP, TGFB2, IP6K3, BBS2, SSC4D, PFN2, SH3BP5, FBXO25, CHST10, FRMD6, VEGFC, DUSP1, LTF, GABRA4, SCUBE2, BHLHE41, BNIPL, SEMA5B, TBC1D9, ITPRIP, HRK, ANO9, CCDC50, AP1M2, WNT16, APBA3, PCGF3, MNMIP1, EOGT, QSOX1, HS6ST1, IQSEC1, FBXO27, CALHM4

Column: 13148_2018_463_MOESM9_ESM.xlsx-Corrected-Unnamed_1
Genes (411): DHX8, IRF2BP2, PWWP2B, HR, CCDC57, CEP170B, MAD1L1, CD200R1, AMOTL2, FAM110A, TFEC, CUX1, APIP, FOSL2, DNAJC6, PLA2G2F, LONRF2, AXIN2, SH3TC2, CDYL2, STX6, FAM111A, VSNL1, SCAMP3, ABCD3, CTDP1, MRPS27, TK2, RAB3IL1, C1orf21, KRT19, CYSTM1, FNDC3A, CHST11, NCMAP, CYP11A1, CAT, GDPD3, INHBA, ASAP2, ARL4C, SET, EPS8L2, THBS1, LAMA5, EMC3, ACOX3, SLC4A3, FKBP2, SPARC, SMIM20, CD63, TGFBR2, C8orf58, FOXJ3, CYTH3, ALDH4A1, ASPHD2, PLIN2, GRHL1, MRPL44, LTBP1, ACSF2, TRIM29, PPP3R1, VAC14, MARVELD1, CLDN16, CASP3, MAN1C1, FHIP2A, STC1, ALOX5AP, PHYHIP, AFAP1L1, MB21D2, GATA3, BHLHE41, SEMA4C, GRK5, LYPD6, CDKN2AIP, VWA1, PDE5A, HACL2, TNIP2, KRT13, TULP4, CDC42EP1, PTPRU, CAMSAP3, SCARB1, CYB5R2, SH2D3A, GREM2, SLC40A1, ABCA7, BHLHE40, GLDN, EXOC2, CEACAM19, NAXD, SUN2, ADAM12, ADGRL2, SLC9D1, NEK6, HLF, MAPK8IP3, HS6ST1, EPHA1, SLC17A5, BCL6, AFG3L2, NEURL1, ZC3H7A, NUMBL, CAPS, AFF3, SCARA3, RHOU, RDH13, CYP26C1, MAML2, SEMA7A, ABCA1, MIB2, ZNF175, POU6F2, FGD6, UBASH3B, ADRA2C, RCSD1, RNF152, ATP1A1, FLNB, PKM, RB1, MGAT1, CCNG2, CCDC149, MIDN, TRAK2, SSC4D, HPCAL1, ATXN10, GRHL3, ASB2, MTSS1, BTG2, PLCB3, PTPRJ, LASP1, SASH1, TAPBP, SLC35A3, IQGAP2, FAM43A, HK1, MTRR, FLT1, MORN3, HTRA1, VTCN1, PPP1R3B, PAPPA2, GNA15, POU2F1, DLX6, FRMD6, DDR2, CRACD, TLE6, SLC16A3, TMEM45A, GLIS3, PPIL2, SEC11C, ARHGAP30, ARHGAP45, VGLL3, ANXA4, TIPE1, UVSSA, S100A6, VDR, ACKR2, TENT4A, NMNAT2, C1QTNF6, SERPINB9, ABCC2, ZSWIM6, ORMDL3, DGKZ, ARID3A, GSE1, CD28, LDHA, GPR137B, SLC38A6, MED12L, GUCA2A, CLDN9, PRKCB, FLI1, LIMD1, PBX1, RCOR2, POLR1A, ARHGEF4, ERMP1, MED13L, ZNF395, ADCY7, PLAAT3, DUSP1, MEIS1, AHNAK, JUP, BNIPL, COL17A1, PLPP3, NDUFS2, SEL1L3, ZFYVE9, GALE, ALCAM, COX4I2, CYTH2, C12orf75, TRIP10, TGM1, TMEM184A, LTA, TNPO1, HEXB, MGAT3, NCF4, CLMN, PHLDA3, WBP1L, CHD3, P4HA1, SEMA3G, SNX27, FOXJ2, CXXC5, PRKCE, CREB1, LTF, MPRIP, TMEM107, IGSF6, RAB27A, GAPDH, GATB, ZP3, FANCE, AGPAT3, RNF213, FRZB, FRMD4B, ESYT2, PLEC, SFXN5, PLEKHH2, PKDCC, DQX1, SERPINE1, LYVE1, TGFB1, MYL9, SH3BP2, PPP1R1C, MFAP5, FTH1, ZFP36L1, DLX5, UBE2E2, SCRN1, SLC35F2, SH3BP5, RNASEH2C, SEMA4B, NEDD4L, RGL1, HDAC4, ANKRD39, ERRFI1, LAMC1, RIN2, VAV1, BLVRB, SYDE1, GALNT2, KIF17, HTRA4, OTOS, GPCPD1, TET3, GPT2, STC2, RNF222, TENM4, PLEKHM3, LRRFIP1, NDUFAB1, ZNF639, VMA22, TRIM14, CRIP2, LYSMD1, DYRK2, PNPLA2, CLDN19, SLC11A2, ACOXL, KLHL42, RELT, STX1A, MOB3C, NECTIN4, DAB2IP, FAM8A1, SLC2A1, MYLK, AKAP13, EPHB6, WNT5A, TBC1D9, ATP6V0E1, EZR, ZBTB4, KLHL26, EXT1, CHST12, RNLS, UNCX, TSC22D1, ZNF555, UST, PIEZO1, PPP1R16B, IRAG2, EPS8L1, MPEG1, GYG1, TECR, JPH2, ELMO1, ZNF559, SHANK2, RAB25, EMP3, SREBF1, TMTC1, SPRED1, PDGFC, MNMIP1, BCAS4, TCAF1, PIK3CG, CCNF, QPRT, GJA5, PCGF3, HMG20A, NPEPPS, THAP12, SNX9, LRIG3, ZSWIM4, CD53, PROM1, KMT2E, NCOR2, EIF4H, FHL2, FBN1, KLF3, FBN2, EFHD1, SNX2, SPAG7, SH3PXD2A, PMEL, NDRG1, PROSER3, RGS10, MMP14, KCNJ5, RASSF7, MAP3K6, EFHC1, EPHB3, ZNF462, LARP1, AHRR, TADA2A, P2RY2, PLEKHA1, EPS15, TRPS1, PIK3R1, MAP3K9, DNM2, SMIM43, NEDD9, SGPP1, DUSP4
